Paper: PMC4362890
Gene lists read by software from the paper's tables and supplementary files (Rummagene). Names were converted to human gene symbols, whatever the organism studied; row order is not kept.

Column: v1.xml-Table_1-Gene_symbolDown_regulated
Genes (18): ATF3, CCN1, CD209, CRACR2A, DUSP1, EGR1, FOS, FOSB, HBB, KRTAP19-1, KRTAP19-3, KRTAP8-1, MS4A1, MSL3B, MUC7, PSG3, SLC6A14, ZFP36

Column: v1.xml-Table_2-Gene_symbolDown_regulated
Genes (63): A2ML1, AQP9, ATRX, CCDC88C, CCL18, CD177, CFAP44, CNFN, DCD, ELMOD1, EPHX3, EYS, FLG2, FOS, GLYATL2, GZMK, IGK, IL37, KIAA1586, KPLCE, KPRP, KRT2, KRTAP13-2, KRTAP19-1, KRTAP19-3, KRTAP19-5, KRTAP7-1, KRTAP8-1, LCE1B, LCE1C, LCE2A, LCE2B, LCE2C, LCE2D, LCE3D, LCE3E, LIPN, LYZ, MSL3B, OR2T6, OR5M10, OR5M3, PARG, PI15, PI3, PIP, RFT1, RNPC3, S100A7, SCGB1D2, SERPINB3, SERPINB4, SERPINB7, SLC14A1, SLC6A14, SPRR2A, SPRR2B, SPRR2D, SPRR2E, SPRR2G, TDRD1, WFDC12, XCL1

Column: v1.xml-Table_3-Gene_Symbol
Genes (35): ACTC1, ACTG2, AWAT2, CCN1, CD177, CD69, FOS, FOSB, GPR21, HAUS6, HBA1, KIAA1328, KPLCE, KRTAP10-11, KRTAP10-5, KRTAP10-7, KRTAP19-1, KRTAP19-3, KRTAP19-5, KRTAP5-9, KRTAP7-1, KRTAP8-1, LCE2A, LCE2B, LCE2C, LCE3D, MS4A1, S100A7, SLC9B1, SLCO4C1, SPP1, SPRR2A, TCHH, WFDC12, ZNF724
